Paper: PMC7423584
Gene lists read by software from the paper's tables and supplementary files (Rummagene). Names were converted to human gene symbols, whatever the organism studied; row order is not kept.

Column: main.nxml--mRNA
Caption: performed in triplicates. The sequences of oligonucleotides used as qPCR primers are listed in **Table 5**  Oligonucleotides Used for qPCRβ-actinCSF1RCSF1pri-miR-34aCDH1VIMSNAILZEB1STAT3
Genes (7): CSF1, VIM, STAT3, ZEB1, SNAI1, CSF1R, CDH1
